Source: Rummagene, which extracts columns of genes from supplementary tables. Genes are given as human symbols even where the study used another organism, and not in the table's order.

Genes (5): MECOM, NOTCH1, NUP98, PTPN11, TAL1
Column: mmc2.xlsx-Sheet1-Unnamed_7

Paper: PMC12147915
